Paper: PMC7960550
Gene lists read by software from the paper's tables and supplementary files (Rummagene). Names were converted to human gene symbols, whatever the organism studied; row order is not kept.

Column: mmc2.xlsx-SPRTN_Protein_List-Gene_Symbol; mmc2.xlsx-SPRTN_Peptide_List-Gene_Symbol
Caption: Supplemental Data 1
Genes (499): ABCB10, ABCD3, ABCE1, ABCF2, ACACA, ACADSB, ACOT9, ACSL3, ACTA2, ACTG1, ACTR2, ADAR, AFG3L2, AGK, AHSA1, AIFM1, AK6, AKAP8L, ALDH1B1, ANXA2, APBB1, APOD, APRT, ARAF, ARF3, ARF4, ARF5, ARL8A, ARL8B, ASNS, ATAD3A, ATAD3B, ATP1A1, ATP2A1, ATP2A2, ATP2C1, ATP5F1A, ATP5F1B, ATP5F1C, ATP5MF, ATP6V1A, AURKB, BAG3, BCKDHA, BSG, C1QBP, C6orf120, CAD, CALU, CAND1, CBX8, CCDC47, CCT2, CCT3, CCT4, CCT5, CCT6A, CCT7, CCT8, CDC123, CDC42EP1, CDC45, CDIPT, CDK1, CDKN2A, CDSN, CEBPZ, CFL1, CHCHD3, CHST4, CIMAP1D, CISD1, CKAP4, CLU, CNOT8, CNP, COMMD5, COMT, COPA, COPB1, COPG2, COQ8A, CPS1, CPSF3, CPT1A, CTPS1, CTPS2, DARS1, DBT, DCUN1D2, DDX17, DDX19A, DDX24, DDX39A, DDX47, DES, DGKE, DHRS7B, DHX37, DHX9, DIMT1, DIS3, DNAJA1, DNAJA2, DNAJA3, DNAJB11, DNAJB2, DNAJB6, DNAJC11, DNM2, DPM1, DYNC1H1, DYNC1LI1, EARS2, ECHDC1, EEF1A1, EEF1G, EEF2, EFTUD2, EHD4, EIF2S3B, EIF4A1, EIF4A2, ELAC2, EMD, ENO1, ENO3, ERAL1, ERLIN1, ESYT2, ETFA, ETFB, FAF2, FAHD1, FAHD2A, FAR1, FARSA, FARSB, FASN, FBL, FIGNL1, FKBP8, FXR2, GAA, GALK1, GAPDH, GCDH, GFPT1, GLB1, GMDS, GMPPA, GMPS, GNL3L, GOLT1B, GPN3, GPRASP2, GRAMD2B, GTF3C5, H1-1, H1-2, H2AC12, H2BC3, H4C1, HACD3, HADHA, HADHB, HAT1, HAX1, HBA1, HBB, HDDC2, HNRNPA0, HNRNPA1L2, HNRNPA2B1, HNRNPA3, HNRNPC, HNRNPF, HNRNPH1, HNRNPH2, HNRNPK, HNRNPM, HNRNPU, HSD17B11, HSD17B12, HSP90AA1, HSP90AB1, HSP90B1, HSPA1B, HSPA1L, HSPA2, HSPA5, HSPA8, HSPA9, HSPB1, HSPD1, HSPH1, IARS1, IARS2, ICMT, IDH2, IGF2BP3, IKBKG, ILF2, IMMT, INA, IPO9, IRAK1, IRS4, ISG15, KIF18B, KPNA1, KPNA2, KPNB1, L2HGDH, LAGE3, LARP4, LAS1L, LBR, LDHB, LPCAT1, LRPPRC, LSM12, MAD2L1, MAGED2, MAIP1, MAP2K2, MAP3K11, MAT2A, MATR3, MCCC2, MCM3, MCM4, MCM5, MCM6, MCM7, MEF2C, METTL13, MLF2, MRPL4, MSH6, MTCH1, MTHFD1, MTHFD1L, MYL12A, MYL6, NAMPT, NDUFA10, NDUFA13, NDUFB4, NDUFS2, NDUFS3, NDUFS7, NEK6, NHLRC2, NIPSNAP1, NISCH, NME2, NOC2L, NOM1, NOP56, NOP58, NPEPPS, NPM1, NSUN2, NTPCR, NUDT1, NUDT13, NUP93, OAT, OSGEP, PALB2, PC, PCBP1, PCBP2, PCCB, PCNA, PDHA1, PDHB, PELO, PFKL, PFKM, PFKP, PGAM5, PGM2, PGM3, PHB1, PHF6, PHGDH, PIP, PKM, PLOD2, POLD3, POLR2E, PON2, PPA1, PPM1F, PPP2CA, PPP2R1A, PPP4C, PPT1, PRDX1, PRDX2, PRKD2, PRKDC, PRPH, PRPS1L1, PRPS2, PRSS3, PSMA4, PSMA5, PSMA7, PSMB3, PSMB6, PSMC1, PSMC2, PSMC3, PSMC4, PSMC5, PSMC6, PSMD14, PSMD2, PSMD3, PTPRK, PYCR3, RAB13, RAB14, RAB18, RAB1A, RAB2A, RAB35, RAB5C, RAB9A, RACK1, RAD51, RAN, RAP2B, RAP2C, RARS1, RBFOX1, RBFOX2, RBM14, RBM39, RCN2, RFC1, RFC2, RFC3, RFC4, RFC5, RHOG, RHOT1, RHOT2, RMDN3, RNF123, RO60, RPL10, RPL10A, RPL10L, RPL11, RPL12, RPL13, RPL17, RPL18, RPL21, RPL22, RPL23, RPL24, RPL27, RPL27A, RPL28, RPL37A, RPL38, RPL4, RPL7A, RPL8, RPL9, RPLP2, RPN1, RPS10, RPS11, RPS12, RPS13, RPS14, RPS15A, RPS16, RPS17, RPS18, RPS2, RPS20, RPS23, RPS24, RPS25, RPS26, RPS27, RPS27L, RPS3, RPS3A, RPS4X, RPS4Y1, RPS6, RPS8, RPS9, RUVBL1, RUVBL2, SAE1, SAMHD1, SAMM50, SCAMP3, SCO1, SDF2L1, SEC61A1, SENP3, SERBP1, SF3B6, SFXN1, SFXN2, SFXN4, SHMT2, SKIC2, SLC16A1, SLC1A5, SLC25A1, SLC25A10, SLC25A11, SLC25A12, SLC25A13, SLC25A24, SLC25A3, SLC25A33, SLC25A5, SLC25A6, SLC27A4, SLC3A2, SMC2, SPATA31G1, SPRTN, SPTLC1, SRM, SRPRB, SSR1, SSR3, SSR4, STK3, STOML2, STT3A, SUCLA2, SUCLG2, TAF11, TARS2, TCP1, TECR, TELO2, TFRC, TIMM23, TIMM29, TIMM50, TMEM165, TMEM33, TMEM9, TMTC3, TOMM22, TOMM40, TOR1AIP2, TRIM28, TRIP13, TUBA1C, TUBA4A, TUBB, TUBB2A, TUBB2B, TUBB3, TUBB4A, TUBB4B, TUBB6, TUBG1, TUFM, TXN, UBA52, UBAC2, UBE2G2, UCK2, UQCRC2, UQCRFS1, USP11, VAT1, VCP, VDAC2, VDAC3, VIM, VPS4A, WARS1, XPO1, XPOT, YIPF5, YME1L1, YWHAE, YY1, ZNF281, ZNF326, ZNG1A

Column: mmc4.xlsx-USP11_Protein_List-Gene_Symbol; mmc4.xlsx-USP11_Peptide_List-Gene_Symbol
Caption: Supplemental Data 3
Genes (142): AAAS, ABCD3, ABCE1, ACTA2, ADSL, ALDH1B1, ASNS, ATP1A1, ATP2A1, ATP5F1A, ATP5F1B, BAG5, BLMH, CAD, CCT2, CCT3, CCT5, CCT8, CDSN, CLK3, COPA, CRYZL1, CTPS1, DDB1, DDX1, DDX17, DDX39A, DDX3X, DDX3Y, DES, DHX15, DHX40, DHX9, DNAJA1, DNAJC10, EEF1A1, EEF1G, EEF2, ENO1, ENO3, EXD2, FAF1, FARSA, FMR1, FXR1, GAPDH, GRWD1, H1-1, HNRNPF, HNRNPH1, HNRNPH2, HNRNPK, HNRNPM, HNRNPR, HNRNPU, HSP90AA1, HSP90AB1, HSPA1B, HSPA1L, HSPA2, HSPA4, HSPA4L, HSPA5, HSPA8, HSPA9, HSPD1, HSPH1, IRS4, KIAA0930, KPNA2, KRT78, LARS1, LYZ, MATR3, MCM3, MCM5, MCM7, MRE11, MTHFD1, MYH10, MYH14, MYH9, MYO1B, MYO1C, MYO1D, MYO6, NPEPPS, NSUN2, PARP1, PATZ1, PCK2, PFKP, PIK3R2, PIP, PKM, PKN2, POLR1A, POLR1B, PPP2R1B, PPP2R2A, PRDX2, PRPH, PRSS2, PRSS3, PSMC4, PSMD1, PTBP1, RPN1, RPS2, SAMHD1, SLC25A13, SPRTN, SPTLC2, TBR1, TCEAL2, TCP1, THRAP3, TKT, TP53, TRIM28, TUBA1C, TUBAL3, TUBB, TUBB2B, TUBB3, TUBB4A, TUBB4B, TUBB6, TXN, UBA1, UBA52, USP11, USP17L7, USP4, USP7, UTP4, VCP, VIM, WDR6, XPO1, XRCC5, XRCC6
